Paper: PMC4387062
Gene lists read by software from the paper's tables and supplementary files (Rummagene). Names were converted to human gene symbols, whatever the organism studied; row order is not kept.

Column: v1.xml-Table_3-Gene_Symbol
Genes (8): CCSER2, FZD7, GALNT7, GOLM1, GPR137B, ITM2A, PIK3R1, PPP2R3A
